Gene lists read by software from the paper's tables and supplementary files (Rummagene). Names were converted to human gene symbols, whatever the organism studied; row order is not kept.

Genes (6): GAPDH, IL6, MMP9, NOS1, NOS3, TIMP1
Column: ijbsv16p0049.nxml--Gene
Caption: The cDNAs were used for real-time quantitative PCR with MaximaTMSYBR Green/ROX qPCR Master Mix (**2**)  The Primers for qPCRTNFαReverseIL-6GAPDHMMP9TIMP1iNOSeNOSnNOS

Paper: PMC6930374
